Paper: PMC10859838
Gene lists read by software from the paper's tables and supplementary files (Rummagene). Names were converted to human gene symbols, whatever the organism studied; row order is not kept.

Column: ol-27-03-14257.nxml-Table_II-A_Downregulated_in_the_sarcoma_component
Genes (19): ADRA2B, ATP10D, DEPDC1B, DHCR7, DHRSX, DNAJC9, FAABTP, GATB, GDA, GET1, IGF2BP1, MRPS5, NHLRC1, OR10K2, PAFAH1B1, PBRM1, SPATA7, UBA7, ZRANB1
